Source: Rummagene, which extracts columns of genes from supplementary tables. Genes are given as human symbols even where the study used another organism, and not in the table's order.

Genes (267): SQSTM1, BCL2L1, CH25H, NFATC4, NIPAL2, GLUL, DSE, AGT, STAB1, PHYHD1, HPX, TRPV3, RIN3, AMBP, DNASE1, GPD1, IGFBP3, GJB2, FRMPD1, WDR86, ADIPOR2, F12, ADM, INMT, PLAC9, TTC12, UHRF1, GORASP1, ACOX2, IL20RB, SLC26A7, CPED1, TINAGL1, KLF15, CRABP2, HP, GOLPH3, TNMD, FKBP5, BMP6, PTGDS, EIF2D, MAP3K8, ATP10A, SRPX2, BHMT, SLC38A3, SLFN5, COL3A1, NNAT, APOA4, ITGA10, IL1R1, MRO, FBLN1, CCN2, LAMB2, C21orf91, SERPIND1, MFSD2A, CLIC3, NUAK2, GPC3, RGN, DCN, SCRN3, MAFF, PAQR5, ADH1A, MORN3, SACK1D, SRPK3, OSR1, HEPACAM, HCAR1, ERCC6L2, NUDT9, ALB, PRR5, PRDM6, CFI, ZFP36, OGDHL, IFNGR1, NXPE2, FEN1, CDC42EP5, SLC6A13, TSC22D3, CMTM3, COL1A2, ETNPPL, SHMT1, SRGN, COLEC12, NPFFR1, FOXO4, ISLR, ZNF488, MFSD11, DDIT4, ELF1, CFAP100, FGB, SMOX, RPH3AL, RIN2, MAN2C1, EGFL8, PEBP1, NOTCH4, CYP4B1, PHLDB1, EVA1A, DNAJC5G, PTGER4, PLSCR4, UROS, MFAP4, TP53INP2, OGN, AHSG, MMAA, HAMP, SDS, RNF125, SERPING1, EMP3, PCK1, FAM167A, GSTA1, SLC13A3, NDRG1, PLEKHF1, SLC38A4, AHNAK, ALDH1A2, ERRFI1, PIGG, CDC37L1, FGF1, SLC38A2, SERPINF2, FGF11, BTBD17, AEBP1, TP53BP2, AHCY, NFKBIA, SPOCK3, KNG1, MCM2, CDKN1A, TMEM140, GPR160, SGK1, F2, USP54, TCAP, PEAR1, HAL, ADAM17, PCOLCE, ITGBL1, LRRC32, TJAP1, HTRA1, ANG, CSRP2, SLC13A4, SUN2, FMO2, ISYNA1, ABCB7, HIF3A, KCNJ14, ITM2A, TBX18, SLC2A1, FAABTP, AQP4, METRN, ERBB2, SLC30A2, MTMR2, DNAJB4, VEGFA, CYP2E1, GPR37L1, ADAM20, PPP1R36, DDX19B, PLA1A, PDK4, FMO5, CXCL13, APOH, HSPA2, IL5, OLFML3, HPS4, EDNRB, LAMA4, GEM, CREB5, ANKRD44, GC, SLC22A8, CSRNP1, SERPINC1, PRODH, ALDOB, PRR35, TMEM141, ALS2CL, PLA2G3, SULT1A1, RDH5, LZIC, SLC27A2, PHKB, ABCG2, FMO3, SLC6A20, PNPLA2, RANBP3L, PLXNB3, XDH, SDC4, NID1, ACSM5, ID1, SLC3A2, STARD9, SLC47A1, NFKBID, TGFBI, TMEM268, SLC2A10, TMLHE, LYVE1, IFITM2, BGN, SERPINA6, APOB, LILRB3, RASSF4, PCYT1B, ENPP4, FMOD, MTHFSD, ITIH2, GPR156, LPIN1, ITIH1, APOA2, MTARC1, SLC2A5, ABCB11, SNX33, FKBP10, PNPLA7, TSPAN15, TEKT4, ABHD15, BTK, PRELP
Column: 12864_2024_10629_MOESM3_ESM.xlsx-hyp-sig

Genes (52): HRG, POSTN, ITIH2, CD74, TDO2, PYCARD, SDS, IGFBP1, ROS1, ETNPPL, SERPINA11, GATM, ANG, APOA5, HSD17B13, UGT8, GC, HAMP, HAO1, JCHAIN, PLAC8, CADM3, APOL3, CYP2E1, CYTIP, CLDN1, TESC, SERPIND1, HPD, NEURL3, AHSG, PTN, AGXT, SLC25A47, OLIG1, LGALS9, CLCN4, HPX, FMO3, ALB, NSG2, TAT, DPT, PAH, APOH, F9, CPS1, C8A, ASS1, SEC14L3, AMBP, F10
Column: 12864_2024_10629_MOESM3_ESM.xlsx-cca_wgcna_outlers-ACSM5

Paper: PMC11308687
